Source: Rummagene, which extracts columns of genes from supplementary tables. Genes are given as human symbols even where the study used another organism, and not in the table's order.

Genes (21): BMAL2, CLOCK, DDIT3, EP300, FOXO3, GLI2, KDM1A, MAMSTR, MRTFA, MSC, MSX1, MYF5, MYOD1, PAX7, PITX2, RAD21, SIM2, SRF, TCF21, YBX1, YY1
Column: 10974_2019_Article_9538.nxml--Region
Caption: DRR or adjacent regions are shown for different cells types. See text and Table **1**  Protein binding identified at the Myod proximal regulatory region (PRR), distal regulatory region (DRR), core enhancer (CE) and adjacent regionsPRRTCF21RAD21p300MYODMYF5PITX2DELTEX2Inter PRR–DRRGLI2FOXO3PAX3/7CHOPDRREYA1/2MSCSRFMEF2YY1MRTF-AMASTRC/EBPInter DRR–CECELSD1CLOCKBMAL2YB1MSX1SIM2Upstream of CEPAX7

Paper: PMC6726840
